Paper: PMC7897942
Source: Rummagene, which extracts columns of genes from supplementary tables. Genes are given as human symbols even where the study used another organism, and not in the table's order.

Column: CAM4-10-933-s001.xlsx-SNV-Gene
Caption: from 69 (76.7%) patients. Detailed genetic information for each patient was disclosed in Table **S1**  Table S1  Click here for additional data file
Genes (82): CREBBP, KDM5A, PLK1, CXCR4, PGR, RAD54L, PRKCI, RAD51C, IGF1R, TGFBR2, NOTCH1, ASCL4, PDK1, NTRK2, UGT1A1, RNF43, ERBB2, FAT1, POLE, KMT2B, TP53, PIK3CA, FLT1, RUNX1T1, NTRK1, DENND1A, MTOR, PTPN13, KRAS, GRM3, RICTOR, U2AF1, FANCM, KMT2C, AKT1, CTNNB1, STK11, BRIP1, FLT4, PBRM1, FANCD2, CDK6, MAP2K1, PDGFRA, FANCI, BRCA2, GNAS, SMAD3, WRN, ABCB1, CDKN2A, CDH1, LZTR1, LHCGR, POT1, RECQL4, ARID1A, ERCC2, BRCA1, CBL, THADA, CDC73, TOP2A, BRAF, DDR2, PTPN11, GRIN2A, JAK1, PAX5, SETD2, RB1, CHD4, PKHD1, GATA2, ATR, PALB2, ERBB3, SMAD4, ATM, FANCC, DICER1, VEGFA

Column: CAM4-10-933-s001.xlsx-CNV-Gene
Caption: from 69 (76.7%) patients. Detailed genetic information for each patient was disclosed in Table **S1**  Table S1  Click here for additional data file
Genes (36): CDKN2A, SOX2, IGF1R, STMN1, CRKL, NCOR1, CDK12, EGFR, MYCL, PTEN, MDM2, NOTCH1, AMER1, CDKN2C, TGFBR2, CEBPA, CDKN2B, VEGFA, NFE2L2, CDK6, CDKN1B, LRP1B, KRAS, MYC, NRAS, AKT3, CDK4, KDM5A, RPTOR, VHL, MCL1, ESR1, TERT, CCND1, MDM4, ERBB2
